Paper: PMC7982650 (part 11 of 45)
Source: Rummagene, which extracts columns of genes from supplementary tables. Genes are given as human symbols even where the study used another organism, and not in the table's order.

Column: Data_Sheet_2.xlsx-Table_S5-Unnamed_5
Caption: (Ishigaki et al., 2020). The details of the two GWAS data are provided in **Supplementary Table 1**  Click here for additional data file
Genes (1748): AAAS, AAGAB, ABAT, ABCA5, ABCA6, ABCB4, ABCC3, ABCD3, ABCD4, ABCE1, ABCF1, ABCF2, ABCF3, ABCG5, ABCG8, ABHD11, ABHD2, ACAD9, ACADS, ACADSB, ACAP1, ACBD4, ACIN1, ACO2, ACOX1, ACSF3, ACSL5, ACSM2A, ACSS2, ACSS3, ACTR1B, ACTR2, ACTR3, ADAR, ADCK5, ADIPOR2, ADSS2, AFDN, AFMID, AGA, AGGF1, AGPAT3, AHCYL1, AHR, AHSA1, AK3, AKAP1, AKAP5, AKIRIN1, AKIRIN2, AKNA, AKR1C2, AKT2, AKTIP, ALAS1, ALCAM, ALDH1L1, ALDH4A1, ALG12, ALG6, ALKBH5, ALKBH6, ALOX5AP, AMT, ANAPC15, ANAPC16, ANAPC5, ANAPC7, ANKRA2, ANKRD11, ANKRD17, ANKRD39, ANKRD40, ANP32B, ANXA1, ANXA9, AP1G1, AP1M1, AP2B1, AP3B1, APBB3, APMAP, APOBEC3C, APOBEC3G, APOBEC3H, APPBP2, APTX, AQP3, AQP9, ARAP2, ARF6, ARGLU1, ARHGAP12, ARHGAP30, ARHGAP35, ARHGAP5, ARHGAP9, ARHGDIA, ARHGEF40, ARID4A, ARIH1, ARL16, ARL4C, ARL6IP5, ARNT, ARPC1B, ARPC2, ARPC5L, ARPP19, ARRDC1, ARRDC2, ARSA, ASCC2, ASF1A, ASH1L, ASL, ASPSCR1, ATAD2, ATF2, ATG10, ATG101, ATG12, ATG14, ATG5, ATIC, ATMIN, ATOSA, ATP2B1, ATRN, ATXN1, ATXN7L3B, AUP1, AZI2, B2M, B4GALT1, B4GALT3, BABAM2, BACE1, BAG5, BAK1, BATF, BBIP1, BBS4, BBX, BCAS2, BCAS3, BCAT2, BCKDHB, BCL11B, BCL2, BCL2L11, BDH1, BDP1, BECN1, BET1L, BHMT, BICDL1, BIN1, BIN2, BIRC2, BIRC3, BLCAP, BLOC1S4, BLOC1S5, BLOC1S6, BMS1, BOK, BPGM, BPTF, BRAT1, BRD7, BROX, BRPF3, BRWD1, BSDC1, BTBD7, BTG1, BTN3A1, BUB3, BUD31, BZW1, C12orf75, C15orf61, C16orf54, C1R, C1RL, C1orf50, C1orf52, C5, C6orf62, C8A, C9orf78, CAB39, CADM1, CALM1, CAMK4, CAND1, CAP1, CAPN1, CAPN2, CAPZA1, CAPZB, CARD8, CASC3, CASP4, CAST, CBLC, CBS, CBX3, CBX4, CBX5, CCAR1, CCDC107, CCDC12, CCDC174, CCDC32, CCDC34, CCDC43, CCDC59, CCDC88A, CCDC88C, CCDC91, CCHCR1, CCM2, CCND2, CCNDBP1, CCNI, CCNL1, CCR5, CCR6, CCR7, CCS, CD2, CD247, CD27, CD28, CD37, CD3D, CD3E, CD3G, CD44, CD47, CD48, CD5, CD52, CD55, CD6, CD69, CD7, CD70, CD79A, CD8A, CD8B, CD96, CDC40, CDHR5, CDK10, CDK12, CDK2AP2, CDK5RAP3, CDK6, CDKN1B, CDV3, CEACAM1, CEBPZ, CEBPZOS, CELF1, CELF2, CENPF, CEP350, CES1, CFAP97, CFLAR, CGAS, CGGBP1, CHD4, CHD7, CHDH, CHERP, CHKA, CHLSN, CHMP1B, CHTOP, CIAO1, CIB1, CIDEB, CIRBP, CIRSR, CKLF, CKS2, CLASRP, CLDND1, CLEC2D, CLINT1, CLIP1, CLOCK, CMAS, CMC1, CMC2, CMSS1, CMTM6, CNOT1, CNOT2, CNOT4, CNOT9, CNST, COASY, COBLL1, COG3, COG4, COL18A1, COL27A1, COMMD7, COMMD8, COPA, COPG1, COPS3, COQ10A, COQ10B, COQ4, COQ7, CORO1A, CORO1B, COTL1, COX16, COX19, CPD, CPEB4, CPN2, CPSF6, CPSF7, CRAT, CRBN, CREB3, CREBBP, CREBRF, CRELD1, CREM, CRIP1, CRNKL1, CSAD, CSNK1D, CSNK1E, CSPP1, CST7, CSTF1, CSTF3, CTBP1, CTDNEP1, CTDSP1, CTDSP2, CTH, CTLA4, CTNNB1, CTR9, CTSC, CTSW, CUL1, CUL4A, CX3CR1, CXADR, CXCR4, CXCR6, CXXC1, CXXC5, CYB5B, CYB5D2, CYFIP2, CYP2B6, CYP2C18, CYP2D6, CYP3A5, CYP4A11, CYP4F11, CYP8B1, CYREN, CYRIB, CYTIP, DAZAP1, DAZAP2, DBP, DBT, DCAF11, DCAF5, DCAF6, DCAF7, DCBLD2, DCTN1, DCUN1D4, DCUN1D5, DDA1, DDI2, DDX17, DDX18, DDX19B, DDX21, DDX27, DDX39A, DDX46, DDX49, DDX5, DDX56, DELE1, DENND11, DENND5B, DFFA, DGAT1, DGCR6L, DGKA, DGUOK, DHFR, DHRS1, DHRS3, DHTKD1, DHX15, DHX40, DHX9, DIAPH1, DIMT1, DLG1, DLST, DMAC2L, DNAJA1, DNAJA2, DNAJB1, DNAJB14, DNAJB4, DNAJC1, DNAJC10, DNAJC21, DNAJC30, DNAJC4, DNAJC5, DNAJC7, DNAJC8, DNM1L, DNTTIP2, DOCK8, DOK2, DPM2, DPP4, DPP7, DR1, DST, DTWD1, DTX3L, DUS1L, DUSP11, DUSP2, DUSP4, DVL3, DYNC1LI2, DYNC2I2, E2F3, EDEM1, EEF1AKMT2, EEF1B2, EFHD2, EFTUD2, EHHADH, EHMT2, EIF2AK1, EIF2B4, EIF3A, EIF3B, EIF4B, EIF4EBP2, EIF4G3, EIF4H, ELAVL1, ELF2, ELK4, ELL2, ELOA, ELOF1, ELOVL5, ELOVL6, EMB, EMC9, EMP3, ENOSF1, EOMES, EPN1, EPS8L2, ERAL1, ERBB3, ERGIC1, ERGIC2, ERI3, ERICH1, ESF1, ESRP2, ESRRA, ESYT1, ETNPPL, EWSR1, EXOC1, EXOC7, EXOSC1, EXOSC3, EXOSC7, F11, FAAH, FADS1, FAHD1, FAHD2A, FAM120A, FAM120AOS, FAM133B, FAM168B, FAM177A1, FAM204A, FAM20A, FAM20C, FAM222B, FAM3C, FAM53C, FAM89B, FARSB, FASN, FASTK, FBL, FBXL4, FBXO28, FBXO32, FBXW2, FBXW5, FCF1, FCMR, FCRL6, FDXR, FGD3, FGFBP2, FKBP11, FKBP4, FKBP5, FLAD1, FLII, FLNB, FLOT2, FLT3LG, FLVCR1, FMNL1, FNBP4, FNDC3A, FNDC3B, FOXA2, FOXN2, FOXN3, FOXO3, FOXRED1, FPGS, FRA10AC1, FRAT2, FRG1, FTSJ3, FUBP1, FUS, FYB1, FYN, FYRD1, FYTTD1, G3BP1, GABARAPL1, GADD45A, GAK, GALM, GALNT1, GART, GATA3, GATAD1, GATD3, GBA1, GBA2, GBP1, GBP5, GCAT, GCGR, GCH1, GCKR, GCLM, GDE1, GEMIN6, GEMIN7, GFER, GFOD1, GFPT1, GID8, GLI4, GLRX, GLYCTK, GLYR1, GMPPA, GNG2, GNL1, GNL3, GNLY, GNPAT, GNPNAT1, GOLGA2, GOLGA4, GOLGA7, GOLGA8A, GOLM2, GOLPH3L, GOLT1B, GON4L, GOPC, GOSR1, GPAM, GPATCH2, GPATCH8, GPBP1L1, GPI, GPN2, GPR132, GPR171, GPR18, GPR183, GPR65, GPSM3, GPT, GPT2, GRAP2, GRB14, GSPT1, GSTZ1, GTF3C6, GTPBP3, GTPBP4, GUCD1, GZMA, GZMB, GZMH, GZMK, GZMM, H1-0, H1-10, H2AZ2, HACL2, HARS1, HAUS1, HBP1, HCST, HDAC1, HDAC3, HECTD1, HERC2, HEXIM1, HGD, HIBCH, HINT3, HIPK2, HIPK3, HJURP, HLA-F, HLF, HLTF, HMCES, HMGCR, HMGN1, HMGN2, HMGXB3, HMOX2, HNF4A, HNRNPA0, HNRNPA1, HNRNPC, HNRNPH3, HNRNPM, HNRNPU, HNRNPUL2, HOOK1, HOOK2, HOPX, HP1BP3, HSD17B7, HSP90AA1, HSPA13, HSPA1A, HSPA1B, HSPA4, HSPA6, HSPA8, HTT, IARS1, IBTK, ICE1, ICOS, ID2, IDE, IDNK, IER5L, IFI27L2, IFNAR1, IFNAR2, IFNG, IFRD1, IK, IKZF1, IL10RB, IL16, IL18RAP, IL23A, IL27RA, IL2RA, IL2RB, IL32, IL6R, IL7R, ILF3, ILRUN, IMP4, INIP, INO80B, INTS11, IPCEF1, IPO9, IQSEC1, IRAG2, IREB2, IRF2, IRF3, IRF7, ISCA1, ISG15, ISG20, ISG20L2, IST1, ISY1, ITCH, ITGA1, ITGAL, ITGB3BP, ITGB7, ITIH3, ITIH4, ITK, IWS1, JAK1, JAK3, JMJD1C, JMY, JPT1, JUND, KANK1, KAT2A, KAT8, KCNA3, KDM5B, KHDC4, KHK, KIAA0930, KIAA2013, KIDINS220, KIF1B, KIF1C, KIF21A, KIF5B, KIFAP3, KLF11, KLF3, KLHDC10, KLHL12, KLHL18, KLKB1, KLRB1, KLRC1, KLRD1, KLRG1, KMT2C, KPNA1, KPNA2, KPNA6, KPNB1, KRIT1, KRR1, KXD1, LAIR2, LARP1, LARS1, LAT, LAX1, LBR, LCAT, LCK, LCMT1, LCP1, LDLRAD4, LECT2, LENG1, LEPR, LETMD1, LGALS8, LIMD2, LMNA, LMO4, LMO7, LONP2, LPAR2, LPIN2, LPXN, LRRC28, LRRC58, LRRC61, LRRFIP2, LSP1, LTA, LTB, LUC7L3, LUZP1, LYPLA2, LYRM2, LYRM7, MAB21L4, MACROD1, MAEA, MAGOH, MAGOHB, MAN2A1, MAP3K11, MAP4K4, MAPDA, MAPK1IP1L, MAPKAPK2, MAPKAPK3, MARVELD2, MAT1A, MAT2B, MATR3, MAX, MAZ, MBD4, MBNL2, MBOAT7, MCL1, MCM3, MCMBP, MCOLN2, MDC1, MDM4, MED1, MED13, MED13L, MED16, MED29, MED4, MEI1, METAP1, METTL1, METTL13, METTL14, METTL21A, METTL2A, MFAP1, MFF, MFSD11, MGAT4B, MIA3, MIEF1, MIMS1, MINPP1, MITD1, MIX23, MKI67, MKLN1, MKNK1, MLST8, MLXIPL, MLYCD, MNAT1, MOB4, MORC3, MPDZ, MPHOSPH10, MPHOSPH6, MPHOSPH8, MPPE1, MRFAP1L1, MRM3, MRNIP, MROH1, MRPL1, MRPL18, MRPL37, MRPL46, MRPS27, MRPS31, MRPS6, MRTO4, MSL1, MSMO1, MST1, MSTO1, MTERF2, MTF2, MTFR1L, MTIF2, MTPN, MTRF1L, MTRFR, MTTP, MTUS1, MVD, MXD4, MXI1, MYBL1, MYCBP, MYL5, MYO1G, MYO6, MYRIP, MZT2A, N4BP2L2, NAA15, NAA38, NAA50, NADK2, NAE1, NAGLU, NAGS, NAP1L1, NAP1L4, NARF, NASP, NBEAL1, NBN, NBR1, NCBP2, NCK1, NCOA7, NCR3, NDUFA10, NDUFV1, NECAB2, NECAP1, NECTIN3, NEDD4, NEK7, NELFA, NEMF, NEU4, NF1, NFATC2IP, NFATC3, NFE2L2, NFIA, NFKBIA, NFKBIZ, NFU1, NFYA, NGDN, NGLY1, NHERF1, NIPBL, NKG7, NMI, NMRK1, NMT1, NOAZFP, NOC2L, NOC4L, NOL12, NOLC1, NOP53, NOP56, NOP58, NPEPPS, NPRL2, NR1H3, NR1I3, NRDC, NSD3, NSUN2, NSUN5, NUCLEOLIN, NUDC, NUDT15, NUDT4, NUP153, NUP42, NUP50, ODC1, ODR4, OGFOD3, OPLAH, ORC4, ORMDL1, ORMDL3, OSBPL8, OSGIN1, OSTF1, OTUB1, OTUD6B, OXR1, PABPC1, PABPN1, PAFAH1B2, PAH, PAK2, PANK2, PAPOLA, PAPSS2, PARP12, PARP14, PARP4, PARP9, PAWR, PAXX, PBRM1, PBX4, PC, PCBD2, PCBP2, PCBP4, PCM1, PCSK6, PCYOX1, PCYT1A, PCYT2, PDCD1, PDCD10, PDCD11, PDCD2, PDCD7, PDE4B, PDE4DIP, PDIA5, PDPK1, PDRG1, PDXK, PDZD8, PET117, PEX11B, PEX16, PFDN5, PGLYRP2, PHAF1, PHF1, PHF11, PHF20, PHF20L1, PHIP, PHKG2, PHYKPL, PI4K2B, PI4KB, PIGM, PIM3, PIP4P1, PIP5K1A, PKP4, PLAAT4, PLAC8, PLCXD2, PLEC, PLEKHA1, PLEKHA5, PLG, PMAIP1, PMPCA, PNISR, PNKP, PNN, PNRC1, POFUT1, POGK, POLD2, POLDIP3, POLE3, POLK, POLR1D, POLR1F, POLR1H, POLR2J3, POLR2M, POLR3K, POP5, PPARA, PPARGC1A, PPCS, PPFIA1, PPHLN1, PPIG, PPIH, PPIP5K2, PPM1A, PPM1G, PPP1R10, PPP1R3B, PPP2R1B, PPP2R2B, PPP2R3C, PPP2R5E, PPP3CA, PPP4R3A, PPP6R2, PPP6R3, PRF1, PRKAA1, PRKAB2, PRKAG1, PRKAR2A, PRKDC, PRMT5, PRNP, PROC, PRODH2, PRP4K, PRPF18, PRPF40A, PRRC2A, PRUNE1, PSMD1, PSMD9, PSME1, PSMG3, PSTPIP1, PTBP1, PTEN, PTGDR, PTGER2, PTGR2, PTP4A2, PTPA, PTPN1, PTPN11, PTPN22, PTPN7, PTPRA, PTPRC, PTPRCAP, PTPRF, PTTG1, PUM1, PUM2, PUM3, PURA, PUS1, PUS7L, PVR, PYHIN1, R3HDM2, RAB11FIP4, RAB17, RAB22A, RAB29, RAB3GAP1, RAB5A, RAB5B, RABIF, RAC2, RAD17, RAD51C, RAF1, RALGAPA2, RALGPS2, RAP1A, RAP1B, RAPH1, RASGRP1, RASSF1, RASSF4, RB1CC1, RBBP4, RBBP5, RBM18, RBM22, RBM25, RBM27, RBM33, RBM39, RBM47, RBM7, RBMS1, RBPJ, RCAN3, RCCD1, RCOR3, RDH11, RDH16, REL, REST, RETREG2, RETSAT, REV1, REX1BD, RFC1, RFFL, RFT1, RGCC, RGL4, RGS1, RGS12, RHOF, RHOH, RHOU, RIC8A, RIF1, RING1, RIOK3, RIPOR2, RLIG1, RMND5A, RNASEH1, RNASEK, RNF11, RNF126, RNF139, RNF167, RNF185, RNF187, RNF26, RNF40, RNF8, RNMT, RNPS1, RO60, ROCK2, RP9, RPA2, RPA3, RPAIN, RPF1, RPF2, RPL11, RPL12, RPL13, RPL13A, RPL14, RPL18, RPL18A, RPL21, RPL22L1, RPL23A, RPL26, RPL27A, RPL28, RPL31, RPL32, RPL34, RPL35, RPL35A, RPL41, RPL6, RPLP2, RPN2, RPP14, RPP38, RPRD2, RPS12, RPS15, RPS15A, RPS19, RPS21, RPS25, RPS27, RPS27A, RPS28, RPS29, RPS3, RPS6, RPS6KB1, RPS6KB2, RPS7, RPS8, RPUSD4, RRAGC, RRAGD, RREB1, RRP7A, RRP9, RSAD1, RSBN1L, RSF1, RSL1D1, RSPRY1, RSRC1, RSRC2, RSRP1, RTKN2, RUNX3, RWDD1, RYBP, S100A10, S100A4, S100A6, S100A9, S1PR4, SAE1, SAFB2, SALL1, SAMD3, SAMSN1, SARAF, SBNO1, SC5D, SCFD1, SCML4, SCNM1, SCO1, SCYL2, SDC1, SDHAF2, SDR39U1, SEC14L2, SEC16A, SEC16B, SEC23IP, SECISBP2, SELENBP1, SEMA4D, SENP6, SERBP1, SERINC5, SERPINA4, SERPINF2, SERPINH1, SERTAD2, SET, SETD5, SETX, SF1, SF3A1, SF3B1, SFPQ, SFXN4, SGTA, SH2D2A, SH3BGRL3, SH3D19, SH3GLB1, SHISA5, SHISAL2A, SHKBP1, SHOC2, SHPRH, SHROOM1, SHTN1, SIAH2, SIRAL2, SIRPG, SIRT3, SIT1, SKA2, SKIC2, SLA, SLAIN2, SLAMF1, SLAMF6, SLBP, SLC12A7, SLC15A4, SLC16A1, SLC22A23, SLC25A13, SLC25A18, SLC25A26, SLC25A32, SLC25A37, SLC25A38, SLC25A46, SLC27A5, SLC30A5, SLC30A7, SLC30A9, SLC31A1, SLC35B4, SLC35D1, SLC35D2, SLC35E1, SLC35E2B, SLC38A2, SLC39A14, SLC39A5, SLC41A2, SLC4A1AP, SLC4A2, SLC51A, SLC66A1, SLC66A2, SLC6A1, SLC71A1, SLC75A1, SLC9B2, SLFN12L, SLK, SLTM, SMAD4, SMAP1, SMARCC1, SMC3, SMC5, SMC6, SMIM11, SMU1, SNAP23, SNAP47, SNRNP70, SNRPA, SNRPA1, SNRPD2, SNU13, SNX5, SOCS1, SORL1, SOS1, SP1, SP100, SP140, SP3, SPAG9, SPATA20, SPN, SPOCK2, SPON2, SPTAN1, SREK1, SRP19, SRP54, SRPK2, SRPRB, SRRM1, SRRM2, SRSF11, SRSF2, SRSF5, SS18L1, SS18L2, SSBP4, SSH2, SSRP1, ST3GAL6, STAG1, STARD10, STARD3NL, STARD7, STAT1, STAT3, STAT4, STAT6, STAU2, STEAP3, STK17A, STK17B, STK25, STK4, STT3B, STX18, STX3, STX4, STX5, STXBP2, STYX, SUCO, SUDS3, SUPT5H, SUZ12, SYF2, SYNC, SYNE4, SYTL3, TAF10, TAF13, TAF1D, TAF7, TAGAP, TAOK1, TAOK3, TAP1, TAPBP, TAPBPL, TARDBP, TARS1, TAT, TAX1BP1, TBC1D10C, TBC1D20, TBC1D5, TBCD, TBL1XR1, TBL2, TBPL1, TBX21, TBXT, TC2N, TCAIM, TCERG1, TCF25, TCIRG1, TDG, TEAD1, TECR, TENT5C, TERF2IP, TES, TESPA1, TFAM, TFB1M, TFDP2, TFRC, TGIF1, TGS1, THAP7, THEM4, THEMIS, THRAP3, THRB, THUMPD1, THUMPD3, TIAL1, TIGIT, TIMCC, TIMM10B, TINF2, TK2, TLE5, TLK1, TLK2, TLN1, TMCO6, TMEM106C, TMEM127, TMEM131, TMEM138, TMEM140, TMEM156, TMEM167B, TMEM170A, TMEM203, TMEM245, TMEM259, TMEM263, TMEM41A, TMEM63A, TMEM63B, TMEM71, TMEM87A, TMPO, TMUB2, TMX4, TNF, TNFAIP3, TNFRSF14, TNFRSF18, TNFRSF4, TNFRSF9, TNFSF14, TNIP1, TNPO1, TNS3, TOB1, TOM1, TOMM40, TOP2A, TOP2B, TOR1AIP1, TOR1AIP2, TOX4, TP53BP2, TP53I13, TP53RK, TPM3, TPR, TPRG1L, TPST2, TRADD, TRAF1, TRAF3IP3, TRAF4, TRAPPC8, TRAT1, TRIM24, TRIM26, TRIM8, TRIP11, TRIR, TRMT10C, TRMT1L, TRMT2A, TRMT61A, TRPM7, TSLIG3B, TSNAX, TSR3, TSSC4, TST, TTC3, TTC38, TTC39C, TUBA1C, TUBA4A, TUG1, TUT7, TXK, TXLNA, TXNDC11, TXNRD2, TYMP, TYW3, TZMP1, U2AF2, U2SURP, UBA2, UBALD1, UBD, UBE2D2, UBE2H, UBE2I, UBE2M, UBE2Q1, UBE2V1, UBE2Z, UBE3A, UBE3C, UBLCP1, UBP1, UBR5, UBTF, UFL1, UGGT1, UGT2B10, UHMK1, ULK3, UNC45A, UPB1, UPF1, UPF2, UPF3A, URI1, USP10, USP12, USP16, USP3, USP47, USP7, USP8, UTP18, UTP23, UTS2, VCPIP1, VEZT, VIL1, VIRMA, VMP1, VNN1, VPS26B, VPS37A, VPS37B, VPS41, VPS45, VPS4B, VPS52, VRK2, VRK3, VSIG10, WAPL, WASF2, WASHC4, WBP11, WDR12, WDR26, WDR33, WDR36, WDR43, WDR46, WDR55, WDR70, WDR73, WDR74, WDR82, WEE1, WIPF1, WNK1, WSB2, WTAP, WWC2, XAF1, XCL1, XCL2, XPA, XPC, XPO1, XTBD1, YAF2, YARS1, YBEY, YDJC, YIPF1, YME1L1, YTHDC1, YTHDC2, YTHDF2, YWHAB, YWHAG, YWHAQ, YWHAZ, YY1, ZAP70, ZBED6, ZBP1, ZBTB18, ZBTB38, ZBTB44, ZBTB7B, ZC3H11A, ZC3H12D, ZC3H13, ZC3H15, ZC3H3, ZC3H7A, ZCCHC10, ZCCHC24, ZCCHC7, ZDHHC14, ZDHHC4, ZDHHC6, ZFAND2B, ZFHX4, ZFP36L1, ZFR, ZFTRAF1, ZFYVE19, ZHX1, ZKSCAN1, ZMAT2, ZMYM2, ZNF106, ZNF146, ZNF148, ZNF16, ZNF207, ZNF24, ZNF326, ZNF331, ZNF33A, ZNF444, ZNF451, ZNF480, ZNF563, ZNF581, ZNF638, ZNF652, ZNF683, ZNF770, ZNF771, ZRANB2, ZSWIM7

Column: Data_Sheet_2.xlsx-Table_S5-Unnamed_6
Caption: (Ishigaki et al., 2020). The details of the two GWAS data are provided in **Supplementary Table 1**  Click here for additional data file
Genes (1701): ABI3, ABR, ABRACL, ACAP1, ACAT2, ACER3, ACHE, ACSL3, ACTB, ACTG1, ACTR3, ACTR3C, ACY3, ADA2, ADAM19, ADAM28, ADAM8, ADCY7, ADGRE2, ADPRS, AFF3, AGPS, AHSA1, AIF1, AIM2, AKNA, AKR1B1, AKT2, ALG2, ALKBH7, ALOX5, ALOX5AP, AMD1, AMPD3, ANAPC15, ANAPC5, ANKRD22, ANKRD36C, ANKRD37, ANKRD39, ANKRD44, ANO9, ANP32A, ANP32E, ANPEP, ANXA1, AOAH, AP1S3, AP3B1, APAF1, APBB1IP, APOBEC3A, APOBEC3C, APOBEC3G, APOBEC3H, APOBR, APPBP2, APTX, ARAP2, ARCN1, AREG, ARF5, ARF6, ARFGAP2, ARHGAP11B, ARHGAP15, ARHGAP18, ARHGAP22, ARHGAP25, ARHGAP30, ARHGAP45, ARHGAP9, ARHGDIB, ARHGEF2, ARID3A, ARID4B, ARID5A, ARL4A, ARL4C, ARL6IP1, ARL6IP5, ARMC7, ARPC1B, ARPC2, ARPC3, ARPC5, ARRB2, ASB2, ASCC2, ASCL2, ASF1A, ASF1B, ASH1L, ATF1, ATG10, ATG101, ATG3, ATOSB, ATP1B1, ATP1B3, ATP2B1, ATP5F1E, ATP5MC2, ATP5MG, ATP6V1B2, ATP6V1F, ATP6V1H, ATP8B4, AURKB, AVPI1, AXL, AZI2, B2M, B3GNT5, B3GNT7, BAG3, BANK1, BANP, BASP1, BATF, BATF3, BAZ1A, BCAS2, BCAT1, BCL11A, BCL2, BCL2A1, BCL2L11, BCL2L14, BCL3, BFAR, BHLHE41, BID, BIN2, BIRC3, BIRC5, BLM, BLNK, BLOC1S6, BNIP1, BORCS5, BRCA2, BRI3, BTF3, BTG1, BTG2, BTG3, BTLA, BTN2A2, C11orf68, C12orf75, C16orf54, C17orf107, C17orf67, C19orf38, C1orf162, C1orf21, C1orf35, C1orf54, C22orf39, C5AR1, C9orf72, CAB39, CACNA1G, CACNA2D3, CACNA2D4, CACYBP, CALHM6, CAMK2D, CAP1, CAPG, CARD16, CARD9, CASP1, CASP9, CASS4, CAST, CATSPER1, CBARP, CBFA2T3, CBFB, CBL, CBR3, CBX6, CCDC124, CCDC43, CCDC59, CCDC88A, CCL19, CCL22, CCND2, CCNDBP1, CCNF, CCNI, CCR2, CCR5, CCR6, CCR7, CCRL2, CCSAP, CCSER1, CCT2, CCT4, CD164, CD180, CD1B, CD1C, CD1D, CD1E, CD2, CD207, CD22, CD2BP2, CD300A, CD300C, CD300E, CD300LB, CD302, CD33, CD37, CD38, CD3D, CD4, CD40, CD44, CD48, CD5, CD52, CD53, CD55, CD6, CD69, CD7, CD70, CD72, CD74, CD79A, CD80, CD83, CD86, CD8B, CDC16, CDC37, CDC42EP3, CDC42SE1, CDC42SE2, CDC45, CDCA5, CDCA8, CDCP1, CDIP1, CDK1, CDK12, CDK2AP2, CDK4, CDK5, CDKN1A, CDKN2C, CDT1, CEBPB, CEBPZ, CELF2, CENPA, CENPE, CENPF, CENPM, CENPU, CENPW, CEP15, CEP20, CEP55, CEP78, CFL1, CFLAR, CGAS, CHAF1A, CHCHD3, CHCHD6, CHD1, CHEK1, CHMP1B, CHMP4A, CHORDC1, CHRNA5, CHRNE, CHST11, CHST2, CIAO1, CIB1, CIITA, CKAP2, CKAP2L, CKLF, CKS2, CLEC10A, CLEC12A, CLEC2B, CLEC2D, CLEC4A, CLEC4E, CLEC4F, CLEC5A, CLEC7A, CLEC9A, CLIC1, CLINT1, CLK1, CLN8, CLNK, CLSPN, CLSTN3, CMC2, CMTM3, CMTM6, CMTM7, CNDP2, CNFN, CNN2, CNOT1, CNOT4, CNPY3, CNTRL, COA8, COG1, COL9A2, COMMD2, COMMD6, COMMD9, COP1, COPS4, CORO1A, CORO7, COTL1, COX19, COXFA4L3, CPEB4, CPPED1, CPSF3, CPVL, CRCP, CREB3, CREB3L2, CREB5, CREBL2, CREM, CRIP1, CRTAM, CSE1L, CSF2RB, CSF3R, CSK, CSRNP1, CST3, CST7, CSTA, CSTB, CSTF3, CTR9, CTSH, CTSS, CTSZ, CTTNBP2NL, CUL3, CWC15, CX3CR1, CXCL16, CXCL8, CXCL9, CXCR4, CYB5D2, CYBA, CYLD, CYP2S1, CYRIA, CYRIB, CYTH1, CYTH2, CYTH4, CYTIP, DAPK1, DAPP1, DBP, DCK, DCX, DDHD1, DDX21, DDX39A, DDX5, DEDD, DEF6, DENND1B, DENND1C, DERL2, DGKA, DGKE, DGKZ, DHX40, DISC1, DMAC2, DNAH17, DNAJA1, DNAJA2, DNAJA4, DNAJB1, DNAJB4, DNAJB6, DNAJB9, DNAJC4, DNAJC5B, DNAJC8, DNPEP, DNTTIP1, DNTTIP2, DOCK10, DOCK2, DOCK5, DOCK8, DOK1, DOK2, DOLK, DPH3, DPYSL2, DSE, DUOX1, DUSP1, DUSP10, DUSP12, DUSP18, DUSP2, DUSP4, DUSP5, DUT, E2F3, EAF2, EBI3, ECHDC1, EEF1A1, EEF1B2, EEFSEC, EEIG2, EFHD2, EGLN2, EGLN3, EGR4, EHF, EIF1, EIF1B, EIF2B5, EIF3F, EIF3G, EIF3L, EIF3M, EIF4A1, EIF4A3, EIF4E2, EIF4H, ELAVL1, ELAVL4, ELF1, ELF2, ELL2, ELOF1, ELP5, EMB, EMC6, EMC8, EMILIN2, EML4, EMP3, ENHO, ENO1, ENTPD1, ENTR1, EPB41L2, EPB41L3, EPHB3, EPSTI1, EREG, ERGIC1, ERGIC2, ESCO2, ESPL1, ETHE1, ETS2, ETV3, ETV6, EVI2A, EVI2B, EVL, EXOC5, EXOSC1, EXOSC3, EZH2, EZR, F13A1, FAAP20, FABP5, FAM110A, FAM111A, FAM111B, FAM184B, FAM78A, FANCI, FARP2, FAU, FBXO6, FCER1A, FCER1G, FCGR1A, FCGR2A, FCGR2B, FCHO1, FCN1, FDFT1, FERMT3, FGD2, FGFRL1, FGL2, FGR, FIBP, FIGNL1, FILIP1L, FKBP4, FLT3, FMC1-LUC7L2, FMN1, FMNL1, FNBP1, FNIP1, FNIP2, FOSB, FOSL1, FOSL2, FPR1, FPR3, FSCN1, FTH1, FUS, FUT1, FUT7, FXR1, FXYD5, FYB1, FZD2, G0S2, G3BP2, GAK, GALNT3, GALNT6, GALR2, GAPT, GAR1, GAS2L3, GAS7, GATA3, GBP2, GBP4, GBP5, GCA, GCNT1, GCSAM, GEM, GET3, GGPS1, GHRL, GID8, GLB1, GLIPR1, GLIPR2, GLS, GMFG, GMPS, GNA13, GNA15, GNAI2, GNAI3, GNAS, GNB1, GNB4, GNG5, GNGT2, GNPTG, GOLGA7, GPALPP1, GPBP1, GPCPD1, GPR132, GPR137B, GPR157, GPR18, GPR183, GPR35, GPR65, GPR84, GPRIN3, GPSM3, GPX1, GRAMD1A, GRAP2, GRB2, GRSF1, GSK3B, GSPT1, GSTM4, GSTP1, GTF2A2, GTF3C5, GTPBP1, GTPBP4, GTSE1, GTSF1, GUSB, GZF1, GZMA, GZMK, H2AX, H2AZ2, H3-3A, H3-3B, H4C3, HACD4, HAPLN3, HAS1, HAVCR2, HBEGF, HCK, HCLS1, HCST, HDAC3, HDAC9, HES6, HIC1, HIKESHI, HIVEP3, HJURP, HK2, HLA-A, HLA-B, HLA-DMA, HLA-DMB, HLA-DOA, HLA-DOB, HLA-DPA1, HLA-DPB1, HLA-DQA1, HLA-DQA2, HLA-DQB1, HLA-DQB2, HLA-DRA, HLA-DRB1, HLA-DRB5, HMGB2, HMGN1, HMGN2, HMMR, HNRNPA1, HNRNPA3, HNRNPAB, HNRNPDL, HNRNPH3, HOMER2, HRH2, HSCB, HSD17B12, HSH2D, HSP90AA1, HSPA1A, HSPA1B, HSPA6, HSPA8, HSPB1, HSPD1, HSPE1, HSPH1, HVCN1, IAH1, ICOS, ICOSLG, ID2, IDE, IDO1, IDO2, IER3, IER5, IFI16, IFI27L2, IFI30, IFIH1, IFNGR2, IFT20, IGSF6, IK, IKZF1, IL10, IL10RA, IL12RB1, IL15, IL16, IL18, IL18BP, IL18R1, IL1A, IL1B, IL1R2, IL1RAP, IL21R, IL23A, IL27RA, IL4I1, IL7R, IMPACT, IMPDH1, INHBA, INPP5D, INPP5F, INTS6, IPCEF1, IQGAP1, IRAG2, IRAK2, IRAK3, IREB2, IRF1, IRF2BPL, IRF3, IRF4, IRF5, IRF8, ISG15, ISG20, ITGA4, ITGAL, ITGAM, ITGAX, ITGB1BP1, ITGB2, ITGB7, JAK2, JAK3, JAML, JAZF1, JHY, JMJD1C, JOSD1, JOSD2, JUNB, JUND, KARS1, KBTBD8, KCNK13, KCNK6, KCNMB1, KCNN4, KCTD12, KDM2B, KDM6B, KHDRBS1, KIF11, KIF14, KIF15, KIF18A, KIF20A, KIF23, KIF2A, KIFAP3, KIFC1, KISS1R, KLF4, KLHDC7B, KLHL24, KLHL6, KLRB1, KLRG1, KPNB1, KPTN, KRABD5, LAMP3, LAP3, LAPTM5, LARP1B, LAT, LAT2, LATS2, LCOR, LCP1, LCP2, LDHB, LENG1, LFNG, LGALS1, LGALS2, LGALS3, LGALS9, LILRA1, LILRA2, LILRA4, LILRA5, LILRB1, LILRB2, LILRB3, LILRB4, LIMD2, LIMS1, LITAF, LLPH, LMNB1, LMOD3, LPAR5, LPCAT2, LPXN, LRIF1, LRRC25, LRRC8C, LRRFIP1, LRRK1, LRRK2, LSM12, LSM14A, LSM5, LSP1, LST1, LTB, LY6K, LY75, LY86, LY9, LY96, LYPD3, LYRM2, LYRM7, LYSMD3, LYST, LYZ, MACROH2A1, MAFF, MALT1, MAN2B1, MANBA, MAP2K3, MAP2K7, MAP3K13, MAP3K8, MAP4K1, MAPKAP1, MARCKSL1, MASTL, MATR3, MAZ, MBNL1, MBOAT2, MBOAT7, MBP, MCCC1, MCEMP1, MCL1, MCM10, MCOLN2, MCTP1, MCUB, MED13, MED7, MEF2C, MEI1, METRNL, MEX3C, MFF, MFSD2A, MICAL1, MIDEAS, MIDN, MILR1, MIS18BP1, MKI67, MKRN1, MLLT10, MMP9, MNDA, MNMIP1, MOB1A, MOB3A, MOB3B, MOSMO, MOV10, MPDU1, MPEG1, MPV17L2, MRPL18, MRPL47, MS4A6A, MS4A7, MTERF4, MTHFD2, MTHFR, MTMR9, MTO1, MX2, MXD1, MYADM, MYBL2, MYD88, MYEF2, MYL11, MYL6B, MYLIP, MYNN, MYO1E, MYO1F, MYO1G, MYO9B, MYOM2, MZT2B, NAA30, NAA50, NAAA, NABP1, NACA, NAF1, NAGK, NAMPT, NAP1L1, NARF, NBEAL1, NCF1, NCF2, NCF4, NCKAP1L, NCOA3, NCR3LG1, NDEL1, NECAB3, NEK2, NETO2, NFAM1, NFAT5, NFATC1, NFE2L2, NFIX, NFKB1, NFKB2, NFKBIA, NFKBID, NFKBIE, NGDN, NHLRC3, NIBAN1, NIFK, NIPBL, NKAPD1, NKAPL, NKX3-1, NLRC4, NLRP3, NOAZFP, NOC2L, NOD2, NOP53, NPC2, NR4A1, NR4A2, NR4A3, NRARP, NRBF2, NRDC, NRIP3, NRROS, NSD3, NSMAF, NSUN5, NUCLEOLIN, NUDT1, NUDT21, NUF2, NUP50, NUP62, NUSAP1, OAZ1, ODAD3, OGFR, OGFRL1, OIP5, OLR1, ORAI2, ORC6, OSBPL8, OSCAR, OSER1, OSGIN2, OSM, OTUD1, OTUD4, OTULINL, OXA1L, OXCT1, OXSR1, P2RX7, P2RY13, P2RY14, P2RY6, PABPC1, PABPC4, PADI2, PAK1, PAK2, PARL, PARP8, PARP9, PARVG, PBRM1, PCBP1, PCBP2, PCGF6, PCLAF, PCM1, PCNX2, PDCD1LG2, PDCL3, PDE4A, PDE4B, PDRG1, PDZD8, PEA15, PEX10, PFDN4, PFDN5, PFKFB3, PFN1, PGAM1, PGD, PGP, PHACTR1, PHACTR4, PHF1, PHF19, PHF5A, PHKB, PHLDA2, PHLDB1, PHLDB2, PID1, PIF1, PIK3CD, PIK3CG, PIK3R1, PIK3R5, PILRA, PIMREG, PITHD1, PKIA, PKIB, PKM, PLAC8, PLAGL1, PLAUR, PLB1, PLBD1, PLCB2, PLD2, PLD4, PLEK, PLEK2, PLEKHA2, PLEKHA5, PLEKHG2, PLEKHO1, PLK1, PLK3, PLSCR1, PLXDC2, PLXNC1, PMAIP1, PNKP, PNP, PNRC1, POGLUT1, POLE3, POLE4, POLR1F, POLR1H, POM121, POMC, POU2F2, PPA1, PPIA, PPIF, PPM1B, PPM1J, PPP1CA, PPP1CC, PPP1R15A, PPP1R15B, PPP1R18, PPP1R2, PPP2CA, PPP2R5D, PPP4C, PPP6C, PPT1, PRAM1, PRC1, PRDM2, PRDM8, PRELID3B, PRKAR2B, PRKCB, PRKCD, PRMT2, PRMT9, PRNP, PROZ, PRPF18, PRPF38B, PRPF40A, PRR11, PRRG4, PSENEN, PSMB8, PSMB9, PSMD14, PSMD9, PSME1, PSME2, PSME3IP1, PSMG2, PSTPIP1, PTAFR, PTCD1, PTCH2, PTGER2, PTGER4, PTGIR, PTGS1, PTGS2, PTK2B, PTMA, PTP4A2, PTPN1, PTPN2, PTPN22, PTPN6, PTPN7, PTPRC, PTPRCAP, PTPRE, PTPRJ, PTTG1, PTX3, PYCARD, QPCT, QRICH1, RAB10, RAB20, RAB31, RAB32, RAB34, RAB38, RAB6A, RAB7A, RAB8B, RAC1, RAC2, RACGAP1, RACK1, RAD23A, RAD51AP1, RALA, RALGAPA1, RALGDS, RAP2B, RAPGEF1, RASGEF1A, RASGEF1B, RASGRP1, RASGRP3, RASSF2, RASSF3, RASSF4, RBL1, RBM23, RBM47, RBPJ, RCAN3, RCC2, RCSD1, REC8, REL, RELB, RELT, REPIN1, RETN, REV3L, REX1BD, REXO4, RFTN1, RGCC, RGS1, RGS10, RGS18, RGS19, RGS2, RHBDF2, RHEB, RHEBL1, RHOF, RHOG, RHOH, RILP, RILPL2, RIN3, RIPK2, RIPK3, RIPOR2, RNASE6, RNASEK, RNASET2, RNF10, RNF114, RNF130, RNF138, RNF145, RNF149, RNF24, RNF8, RNMT, ROBO3, RPA3, RPE, RPF1, RPL11, RPL12, RPL13, RPL13A, RPL14, RPL15, RPL18, RPL18A, RPL19, RPL21, RPL22, RPL23, RPL23A, RPL24, RPL26, RPL27, RPL27A, RPL28, RPL29, RPL3, RPL31, RPL32, RPL34, RPL35, RPL35A, RPL36, RPL37, RPL37A, RPL38, RPL4, RPL41, RPL5, RPL6, RPL7A, RPL9, RPLP1, RPLP2, RPS10, RPS11, RPS12, RPS13, RPS14, RPS15, RPS15A, RPS16, RPS19, RPS2, RPS21, RPS23, RPS24, RPS25, RPS27, RPS27A, RPS28, RPS29, RPS3, RPS3A, RPS5, RPS6, RPS7, RPS8, RPS9, RPSA, RRM2, RRP1B, RRP7A, RSF1, RTF2, RTN1, RTRAF, RUBCNL, RUNX1, RUNX2, RUNX3, RUVBL1, RXYLT1, RYBP, RYR1, S100A10, S100A11, S100A4, S100A6, S100B, S1PR4, SAMD9L, SAMHD1, SAMM50, SAMSN1, SATB1, SCAF11, SCIMP, SCLT1, SDR42E2, SEC23B, SEC24C, SECTM1, SEH1L, SELENOK, SELL, SELPLG, SEMA4A, SEMA7A, SERP1, SERPINB8, SERPINB9, SESN3, SETD2, SETDB2, SFT2D1, SGF29, SGK1, SGK2, SGO1, SGO2, SH2B2, SH2B3, SH2D3A, SH3BGRL3, SH3BP1, SH3BP4, SH3RF1, SHCBP1, SIAH2, SIDT1, SIGLEC10, SIGLEC7, SIGLEC9, SIK2, SIRT6, SKIL, SLAMF7, SLAMF8, SLBP, SLC15A3, SLC16A10, SLC16A3, SLC25A11, SLC25A19, SLC25A24, SLC25A45, SLC2A1, SLC2A3, SLC2A6, SLC30A1, SLC31A2, SLC35E4, SLC35F5, SLC38A1, SLC38A2, SLC39A4, SLC43A2, SLC6A6, SLC7A11, SLC7A5, SLC7A7, SLC8A1, SLC8B1, SLC9A9, SLCO4A1, SLCO5A1, SLFN11, SLFN13, SLTM, SMAP2, SMARCB1, SMARCC1, SMC4, SNAI1, SNCA, SNN, SNRNP35, SNRPB2, SNRPD1, SNU13, SNX20, SNX3, SNX8, SOCS3, SOD2, SP110, SP140, SPAG5, SPAG7, SPART, SPC25, SPECC1, SPHK1, SPI1, SPIB, SPINT1, SPINT2, SPN, SPNS1, SPNS3, SRGN, SRP19, SRRM2, SRSF1, SRSF5, SRSF6, SRSF7, SRSF9, SSBP2, SSNA1, SSRP1, ST18, ST3GAL5, ST8SIA4, STAC3, STARD3, STAT1, STAT3, STAT4, STK17A, STK17B, STK38L, STK4, STMP1, STRAP, STX10, STX11, SUCO, SUGT1, SULF2, SYF2, SYK, SYS1, SYTL3, TACC1, TACC3, TACSTD2, TADA3, TAF4, TAF4B, TAGAP, TAMALIN, TANK, TAOK3, TAP1, TBC1D10C, TBXAS1, TCAIM, TCEANC2, TCF19, TCOF1, TEN1, TENT4B, TENT5C, TEP1, TES, TESPA1, TET2, TEX2, TEX30, TFEC, TFRC, TGFB1, THAP2, THBD, THEMIS2, THOC7, TIAM1, TIFAB, TIGAR, TIGD3, TIMCC, TIMM10B, TIMM9, TIPRL, TK1, TLE3, TLR1, TLR10, TLR2, TLR6, TM2D3, TM6SF1, TM7SF3, TMA7, TMC6, TMC8, TMED3, TMEM120B, TMEM154, TMEM156, TMEM158, TMEM167B, TMEM217, TMEM238, TMEM243, TMEM273, TMEM41A, TMEM52B, TMEM71, TMEM9B, TMSB10, TMTC4, TMUB1, TMX1, TMX4, TNF, TNFAIP2, TNFAIP3, TNFAIP8, TNFRSF10B, TNFRSF11A, TNFRSF18, TNFRSF1B, TNFRSF9, TNFSF13B, TNFSF14, TNFSF15, TNFSF8, TNNI2, TOMM22, TOP2A, TOP3A, TP53BP2, TPM3, TPM4, TPRKB, TPT1, TPX2, TRA2B, TRABD2A, TRAF1, TRAF3, TRAF3IP3, TRAF4, TRAF5, TRAPPC3, TRAPPC5, TREM1, TRH, TRIB1, TRIM22, TRIM26, TRIM41, TRIM69, TRIM8, TRIR, TRMT2A, TRPS1, TSEN34, TSPAN32, TSPOAP1, TSPYL4, TSPYL5, TTC17, TTC19, TTC32, TTF2, TTYH2, TUBA1A, TUBA1B, TUBA4A, TUT7, TVP23A, TXN, TYMP, TYMS, TYROBP, TYW1, TYW2, TZMP1, U2AF2, UBA3, UBA52, UBASH3B, UBE2B, UBE2C, UBE2D2, UBE2E3, UBE2L3, UBE2S, UBE3C, UBL7, UCHL3, UCP2, UGCG, ULBP2, UNC13D, UPK3A, UPP1, UQCC6, USP3, USP36, USP8, USPL1, UTP11, UTP6, UTS2, UVRAG, VAMP8, VASH1, VASP, VAV1, VAV3, VCAN, VCF1, VDR, VEGFA, VHL, VIM, VMO1, VOPP1, VPS26A, VPS36, VPS37B, VPS4B, VRK1, VRK2, VSIG10, VSIR, VTI1B, WARS1, WASF2, WASHC2C, WDFY4, WDR3, WDR55, WDR59, WIPF1, WTAP, WWOX, XCR1, XPNPEP3, XRCC5, XRN2, YBX1, YDJC, YEATS4, YIF1B, YLPM1, YPEL5, YTHDF3, YWHAG, YWHAQ, YY1AP1, ZBTB1, ZBTB10, ZBTB41, ZBTB43, ZC3H12A, ZC3H12D, ZC3H14, ZC3H15, ZC3H7B, ZC3HAV1, ZDHHC18, ZEB2, ZFAND2A, ZFP36, ZMIZ1, ZNF230, ZNF267, ZNF277, ZNF296, ZNF331, ZNF366, ZNF385A, ZNF430, ZNF439, ZNF451, ZNF511, ZNF524, ZNF644, ZNF652, ZNF710, ZNF75A, ZRANB1, ZRANB2, ZYX, ZZZ3
